Paper: PMC8082622
Source: Rummagene, which extracts columns of genes from supplementary tables. Genes are given as human symbols even where the study used another organism, and not in the table's order.

Column: 12967_2021_2848_MOESM1_ESM.docx-4-gene_short_name
Caption: First, we measured CPT**1**  Additional file 1. Addiional Tables
Genes (856): EPN3, KCNJ6, EPSTI1, RPP25, MAMLD1, CLDN18, ONECUT3, BEND7, PSORS1C1, KCNQ2, TAFA5, ADGRL2, ABTB2, CACNG3, SLITRK5, IRAK2, FAM156A, SLC10A2, CBLN2, NCALD, CHI3L1, P2RY13, GJB6, DDIT4L, ADGRL3, A4GNT, CUX2, ZIC1, CCKAR, PIK3C2G, ASB12, PNMT, BPGM, ENDOU, PRAME, TESC, FRMD4A, SDHD, PPP1R14C, CEACAM1, OR9A2, B4GALNT4, SLC25A47, PRG2, PDZK1IP1, EBF1, INHBA, ADAM8, SLPI, RAB3B, TAS2R13, COLEC12, C1orf122, ESRP2, LCA5, SPARC, TRPC1, FRZB, SULF1, B4GALNT3, CORO2A, CHAD, SHISA2, GCOM1, ABCA13, ADGRE3, TMCC2, PGPEP1L, EPX, S100A8, ROBO1, TDRD12, MAPK10, TFF3, PPP1R17, GRIA3, NAV1, CST7, VSTM1, BEND4, H2AC19, CEACAM8, MPPED2, HSFY2, MID1IP1, CAPRIN2, AFP, GABRB2, CYSTM1, FGD5, EGLN1, SPSB1, TUBG1, TIPE3, GOLGA8J, FNDC11, CLCA2, LOX, PLAC9, N4BP3, PAX6, VWA2, CFAP92, ERAS, ATP8B1, DMC1, AHNAK2, EMX2, GIPC2, CCR6, FJX1, PTMS, SLC1A5, DLEU7, SEMA6B, TM6SF1, CST1, DRC1, TMEM273, HBZ, SCN11A, NRG1, SLC52A2, GRAMD2B, KRT15, PERM1, ACHE, TNFSF12-TNFSF13, FGF13, TSPO, CREB3L1, P2RY14, IRF2BPL, RUNX1T1, ODAD2, KCNT2, SH3PXD2A, TBX3, LOXL1, ATP6V0D2, MXRA7, NKAIN2, BLK, NAGS, CPA4, CWC15, PALM3, CIMIP2C, IQSEC3, BICDL2, SCN4B, TRPM6, CA9, CFAP74, NLRP14, FCGR3B, MANSC1, SCUBE1, HOXC8, IER5, PHLDA2, SYTL5, DNAJB8, TNFRSF18, DUOX1, CES1, GATA3, SLC7A8, ZNF676, MT-ND3, LTF, GPR27, FAM171B, GASK1A, COL4A2, GJC1, LRAT, SH2D4B, S100P, BTC, SLC25A39, H3C15, KIFC3, HSPA1A, LILRA4, PPAN-P2RY11, IQCJ-SCHIP1, VPREB3, HYAL2, RILPL1, PTPRB, FCRL1, NRP1, OIT3, S100A2, SLC37A3, PCDHB16, SLC2A12, GDF2, KLK11, PPL, MN1, GOLGA6L9, TRIM72, OR6N1, NUDT11, DCHS1, PRKD1, CNN3, SLC25A21, HBA2, KIAA1217, LRRC4, ELN, ZNF467, CALN1, CCNJL, PDXK, CNTNAP3B, PGC, BCL2L1, NPTX2, CAPS2, TXNDC2, NCF1, CD22, TNFRSF10C, TBX18, RGPD2, GYG1, ADGRD2, NECTIN2, OSBP2, SH3BP5, SPESP1, PTPN20, FGFR1, B4GALNT2, KRT17, FAM171A1, ATP4A, ADGRG3, TNFSF15, CT45A5, CEACAM6, ONECUT2, PIP4P2, VAMP7, CYP2C18, MUCL3, GOLGA6L10, KLF5, CAMP, B3GNT5, CD40, SLC26A4, MROH6, COL4A1, PLEKHG1, ENTREP2, ENTPD1, MAP2K1, PGA3, SMIM17, LRRC18, AJAP1, IGF1R, MSX1, MS4A3, CRPPA, PPEF2, OR2T10, SYCP2, TCP10L, CLEC5A, GUCA1B, ATP4B, SLC26A7, ANKRD33B, TIMP3, AKR1B10, AQP7, RASD1, CEND1, NPFF, DKK3, ORM2, HBM, DPEP3, SHH, RYR3, SHANK3, BSN, FHL1, LHX3, PLBD1, RASEF, SLC51A, MSRB1, ADGRL1, ICAM1, LOXL4, TANC1, PRDM8, PROX1, IFI44L, MAGI3, BTNL8, VNN2, CCKBR, POU2F3, CKAP4, FERMT2, PCDHGA4, PRTFDC1, FCGR2B, ARMC5, OCA2, EVC, CHIA, ZNF239, FCRL5, CCDC30, BHLHE41, MUC17, CASZ1, CHURC1-FNTB, RETN, TMEM72, PDZD2, GALK1, CD164L2, FAM20A, AHR, SSUH2, POU4F2, CHST2, SLCO2A1, TSPAN6, VSIG4, NIBAN3, PI16, APOLD1, CYP4X1, GGN, HBB, SPATA18, FOXF2, ALPG, MYLK3, FLRT3, IGFBP3, NBL1, CACNG8, ENTPD2, ADAMTS15, BMX, IZUMO1, WHRN, HOXC9, LARGE2, LRRC7, PLEKHG7, OR2M2, NFKB2, FAM9C, SGK2, ICAM3, CYP2S1, H4C11, TWIST1, IRX6, SYNJ2, TNFSF12, NECAB2, ADCY2, MUC6, LMTK1, CCNA1, FXYD3, FABP4, ZFHX3, SOSTDC1, GRIK4, C11orf91, SLC45A4, SLAMF7, P4HA3, CDA, TVP23C-CDRT4, EPAS1, MKRN3, CEP55, HTR1E, ACTG2, LDOC1, NXPH3, TFPI2, HS3ST3A1, CEBPE, HBA1, DLG2, LCN2, H2BC13, INSYN2A, APOA2, CD93, UGT1A10, PLCB4, TACSTD2, FAM221A, RIPK4, BARX1, TMEM236, KRT18, CLEC12A, EPHA8, CPZ, P2RY12, NPTX1, GALNT18, UGT2B15, TRPV6, NR2F2, FOXD4L1, NDST3, CYP4V2, MMP25, BPI, B3GNT4, NPPC, MMP8, ID4, PALD1, FUT9, CRISP3, SEZ6L2, SDR42E2, OR2T6, FGF16, HRH4, DMKN, AFF2, POU2AF1, ADCY1, ADCY8, CIART, ZNF697, CD200, CLC, DPF1, PTGS2, MUC5AC, HEPN1, CCDC8, LTB4R2, SYCE1L, IRF4, PHOSPHO1, TCN1, PPP1R1C, RTL9, PTH1R, COL18A1, PREX2, HHIP, PGA4, MLNR, UNC5B, SLC18A2, BIK, SLC41A2, B3GALT5, NOX5, MAFA, DAPK2, OTOF, PRDM5, SDK2, CXCR5, AADAT, PCDHGA2, SHOX2, AP1M2, FCAR, RHOJ, PGA5, ALOX5, STOX2, DNAJC5B, PRRG2, SMOX, NECAB1, MSLN, SOX7, ZNF536, CDR2L, ANGPT2, MAP2, SYT6, CD300LG, EXOSC4, PIK3R5, FBXO17, MRC1, PTPRM, EXOC3L4, MC1R, ADGRG2, PADI4, TMEM45A, ACE, KRT19, HOXC4, SKIDA1, TBX2, SPIB, TMEM63B, PAX5, IL20RA, GLT1D1, PIM3, DHRS2, LMX1B, GSN, FGFR2, CHTF8, SLC38A11, SACK1B, CASKIN2, ARHGEF33, SLC26A8, IL33, PLLP, CLDN5, DDC, CCL22, PFKFB1, THBS1, COL17A1, QPCTL, FLNC, GARIN4, MRAP2, PCDHB8, KCNJ15, DEFA4, GLP1R, CUEDC1, BTNL3, EPS8L1, GALNT13, DOK6, MNDA, PITX1, RSPH10B2, CFP, QPCT, HEYL, ELMOD1, SLC7A10, ADAMTS6, SULT1C2, SYTL3, FCRL2, CRB2, TMPRSS4, TDRD9, CFAP47, MAPT, MS4A1, H2BC14, GABRA2, LYPD2, ZNF462, STXBP6, B3GALT1, SPATA12, GTF2IRD1, SERPINA3, KANK3, FAT4, GPR78, GPM6B, MGARP, SPOCK3, KIF17, STAG3, DKK4, RAB25, LILRA3, MME, GKN2, BMPER, ZFP37, EREG, PCDHB13, ANXA3, OR7D2, ADM, ALOX12, ANKRD34B, FRK, ORM1, SMC1B, DEDD2, DUOX2, COL19A1, DOC2B, CORO2B, HS3ST3B1, SEMA3F, TRPC6, BIRC3, PRKG1, CXCR6, SCD, MFAP5, CYP2F1, HIF3A, CHRNA5, CXCR2, GP5, DYSF, OR51B4, TFF1, MST1R, TFF2, BEX1, BFSP2, CD19, PGLYRP1, TMEM14A, IL17RD, NEBL, LILRB1, FFAR3, XIRP1, DCAF12, RUNDC3A, GPR84, RAB15, IGSF1, CYP4F3, TREM2, COL4A3, NPAS3, BCL2L15, TPPP3, GPR15, HTR2A, GPR63, CLDN19, SERPINE1, MYT1, HELZ2, LRRC4C, MGAT5B, UNC79, S100A16, CALHM5, CACNA1C, ABHD4, CELF5, PRTN3, IGFBP4, MMP9, CLIP3, NFATC4, TM4SF19, GCGR, CELF3, NSUN7, MEGF9, TP53AIP1, FAM47A, ARG1, MGAM, RGCC, CADPS2, KDELR3, DEFA3, RAB30, GKN1, MPDZ, MYH14, LRRN1, TMPRSS2, CRYAB, SRL, HMCN2, TKTL2, S100A7, NUDT10, POU5F1, BST1, MAP1LC3B2, LRP6, GBP6, KCNMB4, REG3A, CRIP3, GPX8, FBXO27, CSDC2, PLEC, APOB, ACOX2, CDH10, ARHGEF26, ALOX15, RASGRP3, CLEC4E, LRCH2, IL31RA, CLMP, PRTG, FREM1, CFAP184, HMGN3, CYP2C9, BCL2A1, LOXHD1, SLC26A9, LIPF, EVPL, E2F2, NLRC4, DEFA1, CRYBB1, PADI2, DTX4, IGFBP2, GPR160, NKAIN4, KLK1, CTAGE4, YBX2, UPK1B, PLD3, TLNRD1, CORIN, EFCC1, ERBB3, RGL4, OLIG2, ERICH5, GTSF1, ARHGAP44, FOXD1, FUT6, S100A9, TRPV4, SCGB2B2, C2CD4C, FAM167A, LRRD1, LRRN2, GCA, MYO16, FN1, VIT, HSD11B1L, LMTK3, PLXNA2, PARD3B, SCGB3A2, FHAD1, FSCN1, PTPRD, ISL1, BMPR2, SLC7A5, RAB31, DPYSL5, OTULINL, CYP46A1, OLR1, PLA2G1B, CD9, NDN, FGF2, IER3IP1, CCNI2, BOK, ANKK1, IL10, COL4A4, FAM3B, NECTIN4, HP, EPCAM, GPX2, RTP2, GJB2, HBG2, CPNE3, INPP4B, G0S2, SGPP2, CADM1, CNKSR2, AMH, CCDC177, TFCP2L1, CFAP65, NCAM2, MYOM2, KBTBD12, CCL23, FAT3, HOXC5, PRKAA2, OLFML2A, SLC25A48, MUC13, TUBAL3, CBY2, NR2F1, MECOM, TSPAN8, SH3TC2, GALT, MLPH, VSIG2, CD1B, PLD4, RELB, PSD, PEG10, S100A12, LAIR2, PAPPA, CTSV, RGMA, KRT8, HOMER1, SLC16A2, C1orf226, H4C14, CTNNA3, DNAJB13, MCEMP1, CLEC14A, HOXC10, CFB, NEU4, TRNP1, HTR6, GRIA4, HHIPL2, HES4, RORB, CAPN8, SLIT3, SLCO4C1

Column: 12967_2021_2848_MOESM1_ESM.docx-4-gene_id
Caption: First, we measured CPT**1**  Additional file 1. Addiional Tables
Genes (835): FAM171A1, NSUN7, ODAD2, LMTK1, RUNDC3A, TSPO, ZFHX3, SMOX, ZNF467, ABCA13, ACTG2, ADGRE3, APOA2, XIRP1, BOK, LRRC18, STXBP6, NRP1, TNFSF15, PALD1, SRL, MAP2K1, S100A8, SPESP1, NIBAN3, CEND1, CCKAR, CCNA1, PGA4, RTP2, MSX1, NPPC, CCL22, FSCN1, MEGF9, DNAJC5B, LRRC4, CES1, GKN1, TAS2R13, ARHGAP44, AFP, EBF1, OLFML2A, CFAP65, SLC1A5, ISL1, CA9, HBA1, B3GNT5, DOK6, OR9A2, SLC26A7, TNFRSF18, GIPC2, C2CD4C, DHRS2, IGFBP4, MLNR, SPIB, EPAS1, TMEM273, LDOC1, ICAM1, CD1B, CEACAM8, FOXF2, SCGB3A2, PCDHB13, BTNL8, HOMER1, CHRNA5, CAPS2, MUC5AC, SPOCK3, DUOX2, SLC52A2, PTPRB, MNDA, B3GNT4, CYP2C9, PLA2G1B, BCL2A1, PROX1, TACSTD2, RGMA, SLC16A2, DOC2B, TIMP3, FXYD3, NECAB1, HBM, C1orf122, MYT1, PERM1, GTSF1, FRMD4A, DMKN, PAX6, FCRL2, NDST3, CAMP, BPGM, HS3ST3B1, MAMLD1, PLAC9, SCGB2B2, CORO2A, TANC1, SLCO2A1, IZUMO1, RASEF, TDRD9, IGFBP2, PRTG, PARD3B, B4GALNT2, KCNQ2, TMEM63B, CEACAM6, TFCP2L1, GCOM1, TREM2, SACK1B, MGAT5B, ZNF697, FOXD4L1, ADGRD2, RGPD2, SLAMF7, FABP4, COL19A1, CCNJL, PTH1R, LMX1B, PSD, OIT3, EXOC3L4, HES4, ESRP2, GARIN4, OR51B4, PRTFDC1, ZNF239, VSIG2, CRPPA, C11orf91, SOX7, CRYBB1, TNFSF12, DEFA1, PLBD1, HYAL2, FRZB, CD22, NEBL, TUBG1, PGLYRP1, MLPH, NFATC4, P4HA3, GLT1D1, GRIK4, HSD11B1L, PREX2, FHL1, PPEF2, ARMC5, LRCH2, FGF2, ENTPD2, ONECUT3, CRYAB, MKRN3, SPARC, IGSF1, CRISP3, ASB12, FCAR, TCN1, MC1R, LRP6, SLC25A47, STOX2, BMPR2, TFPI2, CST1, PDXK, PDZK1IP1, CLEC12A, OLIG2, SCN11A, E2F2, IRAK2, AGAP9, ANKRD34B, ADGRG2, VSIG4, FAM20A, GUCA1B, PRKG1, SYCE1L, SYCP2, KCNJ15, MPDZ, FGF13, CXCR5, TRPM6, DLG2, SLC38A11, S100A7, G0S2, LOC400499, MYOM2, HBB, SCN4B, NCF1, KRT19, PGPEP1L, FRK, MAGI3, COLEC12, SLC26A8, SLC25A48, DRC1, PGA3, RAB31, CXCR6, TCP10L, MAP2, FAM3B, MGAM, OLR1, ADAMTS6, COL18A1, NUDT10, TRPC1, GGN, BCL2L1, IFI44L, MYH14, MUC17, PITX1, CNTNAP3B, CLIP3, NPFF, TPPP3, INSYN2A, CRIP3, PRTN3, ERICH5, NCALD, DMC1, KDELR3, PTMS, ORM2, VWA2, TRPV4, GCA, ADGRG3, ELMOD1, CHAD, IL10, DDC, CWC15, FAM9C, CEACAM1, CNN3, PGC, ADM, CCDC30, LRRC4C, ATP4A, GALNT13, HHIP, KRT15, TDRD12, CLMP, RIPK4, FBXO17, A4GNT, PIK3R5, FCRL1, TSPAN6, EPX, LOXHD1, SLC18A2, SYNJ2, SLC26A9, ANGPT2, HSPA1A, N4BP3, CDH10, CSDC2, SGK2, BLK, CEP55, OR2M2, HTR6, KBTBD12, CAPRIN2, PTPRM, HBZ, PLLP, GLP1R, SCD, BEX1, CYP2S1, DAPK2, SLC45A4, GPAT3, THBS1, NCAM2, CASZ1, RASD1, CELF5, BIRC3, FAM167A, PEG10, CTSV, ACE, CLEC4E, HBG2, GPX2, CCKBR, TLNRD1, DEFA4, CHI3L1, MMP8, ADCY8, GJB2, GPR78, DDIT4L, TIPE3, EPN3, LTF, SMC1B, NPAS3, CXCR2, FOXD1, AKR1B10, MXRA7, FAT4, MMP9, ELN, ZNF676, B4GALNT3, GASK1A, NXPH3, CLDN18, B3GALT5, CALN1, MGARP, TMPRSS4, CPZ, BST1, CPNE3, IRF4, DNAJB8, PCDHGA4, SLIT3, ICAM3, RHOJ, SHOX2, ID4, PLEC, HP, VNN2, TBX18, COL4A2, LAIR2, BIK, BCL2L15, MAPT, S100P, MUC13, NKAIN4, GPR84, GPX8, CACNG3, MMP25, GBP6, MUC6, LOX, SDK2, PHOSPHO1, MROH6, PRRG2, TNFSF12-TNFSF13, SH3BP5, BPI, PLXNA2, CACNA1C, PDZD2, CLEC14A, SLC7A8, PRG2, CALHM5, INHBA, AHR, NLRP14, CIMIP2C, TFF3, POU4F2, TMPRSS2, MPPED2, IL20RA, SLC25A39, SYT6, PRDM8, GJB6, CTNNA3, HEPN1, PALM3, CD9, TM6SF1, ERBB3, PLEKHG1, PIP4P2, BARX1, EPCAM, PHLDA2, DPEP3, CBY2, CUX2, HEYL, SLC7A5, GPR15, ADAM8, BFSP2, FGFR1, ADCY2, SLC41A2, DEFA3, CLDN19, POU2AF1, CAPN8, PAX5, CYP2F1, VAMP7, SLC10A2, KLK1, AP1M2, SHH, CYP4V2, SMIM17, FGF16, PRDM5, ONECUT2, EMX2, STAG3, EGLN1, DKK3, MS4A3, HBA2, EXOSC4, LMTK3, NR2F1, SH3TC2, EREG, PSORS1C1, ACOX2, MYLK3, HOXC10, S100A2, TNFRSF10C, UGT1A10, GATA3, B3GALT1, CLDN5, PRAME, MST1R, TMEM236, HS3ST3A1, TRPC6, RELB, MECOM, IGFBP3, SKIDA1, AMH, GOLGA6L9, BTC, OR6N1, PIM3, MRAP2, TFF1, MME, CHIA, NR2F2, PTGS2, FAM47A, MYO16, ANXA3, DCHS1, FHAD1, SH3PXD2A, FCGR2B, SERPINE1, LOXL4, HIF3A, CIART, ADAMTS15, NDN, LOXL1, MN1, GABRB2, CDR2L, CORIN, FUT6, B4GALNT4, UPK1B, KIF17, DLEU7, CLCA2, BICDL2, RAB25, CST7, SPATA18, SEPTIN5, SLC2A12, IL31RA, HTR1E, GOLGA8J, ADGRL1, NFKB2, ATP8B1, PI16, MCEMP1, QPCTL, FLNC, RILPL1, BTNL3, DUOX1, CASKIN2, HOXC8, CNKSR2, ALOX5, NECTIN2, SERPINA3, LCN2, DKK4, WHRN, C1orf226, AQP7, COL4A4, KCNJ6, SPATA12, RAB3B, CD164L2, ANKK1, IL33, FN1, CYP4F3, CYP46A1, SLC51A, CLC, SULF1, BEND7, HSFY2, TBX3, FAM171B, SLPI, RETN, SLC7A10, CCR6, GJC1, CD19, P2RY12, PCDHB8, LRRN1, OR2T6, CHST2, ADGRL2, MSRB1, NAGS, EVC, ERAS, ALPG, KIFC3, CORO2B, LILRA4, CBLN2, SLC25A21, YBX2, NEU4, CCDC8, REG3A, RYR3, CFAP74, CD40, TMEM45A, HMCN2, OTULINL, KCNT2, TXNDC2, LRRN2, CELF3, QPCT, TWIST1, IRF2BPL, ADCY1, PIK3C2G, PRKD1, KRT18, MAPK10, TKTL2, ANKRD33B, ENDOU, NRG1, OCA2, MID1IP1, LILRB1, VSTM1, FNDC11, ZFP37, NKAIN2, PTPRD, TVP23C-CDRT4, CADPS2, S100A16, GP5, SLCO4C1, ATP4B, SGPP2, OR2T10, DPYSL5, SDR42E2, LARGE2, LRRC7, ZNF462, CFAP92, CREB3L1, EPSTI1, HELZ2, GRIA4, FERMT2, SOSTDC1, DTX4, GALNT18, GPR160, CD93, PPP1R17, DNAJB13, LTB4R2, TSPAN8, SHISA2, PGA5, UGT2B15, DEDD2, CD200, ZNF536, ORM1, SEZ6L2, AJAP1, CDA, NAV1, ARG1, KLF5, PLCB4, ABHD4, TMCC2, H2BC13, POU5F1, KRT8, EFCC1, PPP1R14C, FJX1, GCGR, COL17A1, AADAT, LRRD1, FAT3, DPF1, PFKFB1, GYG1, FCRL5, LIPF, IRX6, FREM1, ARHGEF33, GRAMD2B, MSLN, RAB15, NPTX1, TRPV6, CEBPE, GALK1, PLD3, SLITRK5, INPP4B, KCNMB4, PNMT, ARHGEF26, ENTPD1, DCAF12, FBXO27, GKN2, NUDT11, GPR63, CLEC5A, BMPER, FLRT3, MISP3, NLRC4, ZIC1, SYTL5, RSPH10B2, PCDHGA2, MFAP5, FGFR2, RASGRP3, CFP, NECTIN4, HHIPL2, BHLHE41, SCUBE1, PPL, VPREB3, CPA4, HTR2A, ACHE, KANK3, LHX3, OR7D2, BEND4, TMEM72, CUEDC1, SEMA3F, KRT17, FAM221A, TFF2, TBX2, HOXC5, OSBP2, PAPPA, FGD5, VIT, GTF2IRD1, PLD4, RPP25, FUT9, CFAP184, AHNAK2, HOXC9, PPP1R1C, EPHA8, COL4A3, KIAA1217, PADI4, TMEM14A, GABRA2, UNC79, BMX, CYP2C18, NECAB2, POU2F3, CHURC1-FNTB, CKAP4, LRAT, ENTREP2, APOB, SULT1C2, P2RY14, PPAN-P2RY11, CADM1, BSN, CACNG8, SEMA6B, S100A9, CCNI2, UNC5B, RGCC, FCGR3B, COL4A1, RTL9, LCA5, GPR27, IER5, CYP4X1, ROBO1, ATP6V0D2, AFF2, CD300LG, SPSB1, SYTL3, EPS8L1, IQSEC3, CRB2, IGF1R, TESC, ALOX12, IL17RD, P2RY13, CYSTM1, TUBAL3, H3C15, DYSF, GRIA3, NPTX2, APOLD1, MS4A1, RAB30, ADGRL3, LYPD2, SHANK3, TP53AIP1, HMGN3, H4C11, HRH4, ALOX15, GSN, RORB, SH2D4B, MANSC1, FFAR3, SSUH2, MAFA, RUNX1T1, RGL4, TRNP1, MUCL3, SLC37A3, TAFA5, KLK11, SLC26A4, HOXC4, EVPL, PRKAA2, TRIM72, S100A12, GPM6B, CBLIF, ABTB2, PADI2, OTOF
